Paper: PMC10589153
Gene lists read by software from the paper's tables and supplementary files (Rummagene). Names were converted to human gene symbols, whatever the organism studied; row order is not kept.

Column: 40519_2023_Article_1593.nxml--Gene
Caption: contribution to obesity cannot be underestimated due to the significant heritability of the BMI (**2**)  The genomic information of the obesity-related genes, and their functional characteristicsFTOLEPLEPRMC4RPCSK1BDNFKSR2POMCADCY3ADIPOQINSIG2PPARG
Genes (12): ADCY3, ADIPOQ, BDNF, FTO, INSIG2, KSR1, LEP, LEPR, MC4R, PCSK1, POMC, PPARG
